Gene lists read by software from the paper's tables and supplementary files (Rummagene). Names were converted to human gene symbols, whatever the organism studied; row order is not kept.

Genes (14): ACTB, BAX, BCL2, CASP3, CASP8, FAS, INTS6, LPAR1, LPAR2, LPAR3, LPAR4, MCL1, SOX2, STK17B
Column: 12958_2017_Article_287.nxml--Gene_symbol
Caption: Biosystems, Life Technologies, USA sequence detection system using the Maxima Probe/ROX qPCR Master Mix (#K023**1**)  Characteristics of real-time RT PCRACTBLPAR1LPAR2LPAR3LPAR4AXPLA2TNFαTNFα R1TNFα R2FASFasLBCL2BAXCASP3CASP8B-glycanDRAK2MCL1ERβDICE1SOX2

Paper: PMC5586021
